Source: Rummagene, which extracts columns of genes from supplementary tables. Genes are given as human symbols even where the study used another organism, and not in the table's order.

Genes (21): BACE1 CD4 CHL1 CPD DSG2 EGFR FAS FXYD1 IFNAR1 LAT LMTK1 LRP6 MET MICA MMP14 MUC1 NGFR PECAM1 PRCD TF TMX1
Column: v1.xml-Table_3-Protein

Genes (11): ACAT1 ACAT2 DGAT1 HHAT HHATL LPCAT3 LPCAT4 MBOAT1 MBOAT4 MBOAT7 PORCN
Column: v1.xml-Table_10-Gene

Paper: PMC5985209
